Paper: PMC12166579 (part 2 of 3)
Gene lists read by software from the paper's tables and supplementary files (Rummagene). Names were converted to human gene symbols, whatever the organism studied; row order is not kept.

Column: 12935_2025_3843_MOESM1_ESM.xlsx-enrichmentMap_pathways-PLPP3; 12935_2025_3843_MOESM3_ESM.xlsx-enrichmentMap_pathways-PLPP3
Genes (41): RPS6KA3, MAPK1, NME1, ORC6, FLNB, LDHAL6A, ACSM5, FGFR1, WNT2B, ARRB2, NFKB1, NEFL, NCK1, E2F2, CCL18, PAK6, FLT3LG, IFNA10, RAC1, SLC27A2, RBMX, IRF3, MAPK14, FCGR3B, PIK3R5, FGF11, PCCA, KMT5C, XPC, GRB2, NGF, JAM2, BMP8A, B4GALT6, ACACB, ABL2, TRAF6, POLD4, CNTF, SUGT1, PLA2G2F

Column: 12935_2025_3843_MOESM1_ESM.xlsx-enrichmentMap_pathways-LIPC; 12935_2025_3843_MOESM3_ESM.xlsx-enrichmentMap_pathways-LIPC
Genes (40): FGF12, NFKBIA, IKBKG, TRAF3, ALDH7A1, NRAS, AP2A2, GRK7, RUNX1, GDF5, SLC25A17, MAPK3, AKT3, ATIC, MAPK12, LSM4, AKT2, TNFRSF1A, RASGRP3, OTUD5, TCF7L2, DNMT3L, L2HGDH, NFATC4, PRKX, ABL1, PRLR, WNT11, ULK3, XPA, RAC1, CCL17, DTYMK, SPTLC2, MAPK8, SETD7, CALML5, MYC, NFKB1, CCND1

Column: 12935_2025_3843_MOESM1_ESM.xlsx-enrichmentMap_pathways-DGKI; 12935_2025_3843_MOESM3_ESM.xlsx-enrichmentMap_pathways-DGKI
Genes (40): BDNF, ALDH7A1, SOS1, MAD1L1, CNTFR, GTF2H2, DAXX, PIK3R5, NTNG1, SHC4, WNT2B, CCL20, TRAF6, MPV17, FCGR2A, NFAT5, NFKBIB, NME2, HIBADH, SKP1, MAPK8, PSTPIP1, NRAS, MAPK3, WNT10B, CAPN2, SMAD2, CHP2, TREX1, SPTLC1, TOLLIP, CTPS1, GRK7, NFATC3, EIF4A3, EIF4E1B, APPL1, FGF13, ARRB2, IFNA13

Column: 12935_2025_3843_MOESM1_ESM.xlsx-enrichmentMap_pathways-LCLAT1; 12935_2025_3843_MOESM3_ESM.xlsx-enrichmentMap_pathways-LCLAT1
Genes (41): JAK1, GSK3B, SEMA6A, SMPD3, TCF7L2, GRB2, MCM3, DKK2, IKBKG, ARRB1, NSD3, IFNA14, NGFR, EGFR, PPP1R1A, PIPOX, DGUOK, MAPK1, RELA, POLA1, SF3A3, CCL17, CHP2, CXCL11, CHRD, GTF2H1, IL10, CCL19, NFKBIA, STK11, POLR1C, ACAA1, DAPK3, AKT3, NFKB1, MAPK14, PRL, MAPK3, RPS6KB1, PIK3R5, TGFB2

Column: 12935_2025_3843_MOESM1_ESM.xlsx-enrichmentMap_pathways-GPAT3; 12935_2025_3843_MOESM3_ESM.xlsx-enrichmentMap_pathways-GPAT3
Genes (40): IFNA16, KDSR, ARRB1, DUSP1, IKBKG, KRAS, RPS6KB2, CDK7, NFKB1, EHMT1, WNT11, NFKBIE, SH2B3, MCM6, TAB2, OXCT2, IL18, PIK3R5, TGFB2, HRAS, DDX46, RAC1, CCL21, FAR1, NFATC3, NFKBIB, SOCS1, CHP2, POLR3C, MAPK12, EIF4E2, RELA, CSNK2A1, CREB5, AP2B1, DAPK2, PPP1CC, ENTPD8, FGF19, MAPK1

Column: 12935_2025_3843_MOESM1_ESM.xlsx-enrichmentMap_pathways-MGLL; 12935_2025_3843_MOESM3_ESM.xlsx-enrichmentMap_pathways-MGLL
Genes (40): MAPK3, CCL23, TLR7, CCL20, DAPK1, NECTIN3, CTNNB1, KRAS, CHP2, AP2A1, DAO, SETDB1, CAPN1, MAPK14, RBM25, HRAS, RUNX1, IFNE, TGFB1, POLE2, RELA, MAPK1, AKT1, EGFR, CSK, NFKBIA, UGT8, CD8A, NME3, DUSP2, DDX3X, MCM5, NFKBIB, IKBKG, MMUT, AKT3, NFAT5, VEGFA, PPP1CA, LIG1

Column: 12935_2025_3843_MOESM1_ESM.xlsx-enrichmentMap_pathways-GPAT4; 12935_2025_3843_MOESM3_ESM.xlsx-enrichmentMap_pathways-GPAT4
Genes (42): POLR3G, TLR8, EP300, PIK3R5, MAPK12, RELA, MAPK3, AXIN1, NRAS, PRKAA2, MAPK8, ABCD1, TGFB1, POLD1, PRPF40A, GAB2, MAPK1, CSNK2A2, TCF7, CCL22, WNT10B, SRGAP3, IKBKE, RAC1, YWHAB, AADAT, IFNG, PPP1CB, THBS1, EEA1, CAMK4, CD8B, ZBP1, ASAH2, CSF2RB, CUL4A, VAV2, IL3RA, FCGR3A, TGFB2, MCCC2, CDKN2A

Column: 12935_2025_3843_MOESM1_ESM.xlsx-enrichmentMap_pathways-ALDH9A1; 12935_2025_3843_MOESM3_ESM.xlsx-enrichmentMap_pathways-ALDH9A1
Genes (40): BCAT1, CCNA2, NFKB1, CCL19, THOC3, TPO, CUL4B, RAC1, GRB2, IKBKG, POLR3D, CDKN2B, L1CAM, MYC, APAF1, CBLB, ATP6V0E2, IL3, FGF20, CD247, EPAS1, MARCKSL1, POLD2, SETD2, CPT1A, CSF2RA, AXIN2, AKT2, GRK1, POLR3F, MAPK3, NFKBIA, EP300, YWHAB, TGFB1, TRAF2, CXCL10, VEGFC, DECR2, EGF

Column: 12935_2025_3843_MOESM1_ESM.xlsx-enrichmentMap_pathways-ALDH3A2; 12935_2025_3843_MOESM3_ESM.xlsx-enrichmentMap_pathways-ALDH3A2
Genes (41): INSRR, PLA2G1B, ERCC8, POLE, AKT3, RPS6KA1, MCM7, CCL16, GPX1, PRUNE1, LAMC2, ARAF, AREG, PCK2, NFKBIB, RELA, TGFB2, SCP2, PRKAA1, PPP2CB, AUH, IL23R, CARD9, BDNF, SNU13, MAPK1, CDH1, SOS1, ATP6V1H, BCL2, NCK2, KRAS, CFL2, SETDB2, DKK4, RIPK3, CASP8, HRAS, CDKN2A, EGFR, CSF1R

Column: 12935_2025_3843_MOESM1_ESM.xlsx-enrichmentMap_pathways-PNPLA3; 12935_2025_3843_MOESM3_ESM.xlsx-enrichmentMap_pathways-PNPLA3
Genes (39): PRPF40B, CFL1, RUNX1T1, PPP2CA, SMURF1, MAPK1, CSF2, RAB5A, ATP6V1E2, HACL1, BCAT2, STAT5B, VCL, TICAM1, CAD, FCGR2B, NRAS, MAP3K14, ENDOD1, TGFB1, EGFR, ADPRM, MAPK8, CPT1C, KRAS, TAB2, NFAT5, PLOD3, HLA-DRB4, CCNH, TGFBR2, VEGFB, CAMK2A, CSF3, BUB1, IFNB1, TGFB2, SMO, NFKBIA

Column: 12935_2025_3843_MOESM1_ESM.xlsx-enrichmentMap_pathways-PLPP1; 12935_2025_3843_MOESM3_ESM.xlsx-enrichmentMap_pathways-PLPP1
Genes (41): PAK5, IL33, HLA-DRB5, STRADA, GTF2H4, VEGFA, CHUK, CMPK2, CHEK1, NSD1, CAMK2B, MAPK14, CCL21, TGFBR1, ECSIT, SH3GLB1, IRF3, BCL2, SOCS3, LSM2, GNAI1, APAF1, RELA, GSTK1, BCKDHA, PDE4B, CSF1R, NFKBIE, CBL, CTNNA2, PPP2R1A, NRAS, HRAS, MAPK3, PDGFC, SOS1, PCK1, PTPRZ1, MAPKAPK3, TGFB1, MYC

Column: 12935_2025_3843_MOESM1_ESM.xlsx-enrichmentMap_pathways-PLPP2; 12935_2025_3843_MOESM3_ESM.xlsx-enrichmentMap_pathways-PLPP2
Genes (41): CCL23, MAPK12, LAMB2, POLR1E, WEE2, STAT5A, CDKN2A, MAPK1, PIK3R5, PIK3R3, UNC5A, PEX1, TNF, RELA, TGFBR2, CD3D, GTF2H3, HLA-DRB3, PRKX, ID3, CAMK2D, VPS4A, TNFRSF13C, TCF7L2, ATP6V0D2, PDE4C, ITPR1, KRAS, PIPOX, MCCC1, ARAF, IFIH1, CTNNB1, CCND1, SHC3, SOX17, BCL2L1, PYCARD, TGFB3, FH, SRSF8

Column: 12935_2025_3843_MOESM1_ESM.xlsx-enrichmentMap_pathways-AGPAT1; 12935_2025_3843_MOESM3_ESM.xlsx-enrichmentMap_pathways-AGPAT1
Genes (38): ARNT, CDKN1B, CSNK2A1, VEGFC, NUDT12, EP300, SF3A2, TIAM1, MAP3K14, MAPK1, VEGFA, HRAS, ARFGAP3, CD3E, CCNA1, MAPK14, IL18, SMAD5, PAK6, PRPH2, NT5C1A, CTNND1, IL13RA1, STK11, CCND1, FOXO3, IL22RA2, MCM2, PIK3R5, IKBKG, GNAI2, IFNA5, DUSP7, CSF2RB, VEGFD, KRAS, POLR3GL, PDE3B

Column: 12935_2025_3843_MOESM1_ESM.xlsx-enrichmentMap_pathways-AGPAT2; 12935_2025_3843_MOESM3_ESM.xlsx-enrichmentMap_pathways-AGPAT2
Genes (36): CCL22, MAPK12, FARP2, PDE4A, CSNK2A2, ABCD4, ARAF, TNFRSF10A, ITPR2, PIK3R3, CSF1, POLR3A, PIK3R5, RND1, DNM2, PTTG1, MAPK8, SMNDC1, NFATC4, VEGFB, IL1B, DDIT4, PPP3CB, PPARA, CSH1, IFNA4, TPR, RELA, IKBKG, SOS1, CAMK2G, PAK1, ATP6V0E1, CDKN1A, TGFBR1, RBX1

Column: 12935_2025_3843_MOESM1_ESM.xlsx-enrichmentMap_pathways-CEL; 12935_2025_3843_MOESM3_ESM.xlsx-enrichmentMap_pathways-CEL
Genes (36): NUDT2, ABCD3, TGFBR2, IFNA2, KRAS, TP53, DUSP5, RELA, EGF, DCTD, BCL2, ADAR, PIK3CA, CDC27, HRAS, TGFB2, CCND1, ATP6V1C2, IKBKG, PRLR, BCL2L1, MAPK14, MYC, FST, CSNK2B, NFATC4, CD3G, PYDC1, BCAS2, IRS2, LAMB3, NCK2, GNG13, HSPA8, VEGFC, TRAF2

Column: 12935_2025_3843_MOESM1_ESM.xlsx-enrichmentMap_pathways-GPAT2; 12935_2025_3843_MOESM3_ESM.xlsx-enrichmentMap_pathways-GPAT2
Genes (37): RIGI, MET, TGFBR2, PIK3CB, PIK3R3, CDC25B, CSF3R, STAT5B, FGF23, PRL, FADD, TCF7L1, PRKAB2, CSNK1A1, CBLC, DUSP6, PITX2, TGFB1, TNFRSF10D, SORT1, PPP3CA, NCBP2, ADAM10, MAPK1, IFITM1, AXIN1, POLR2B, IFNGR2, PEX11B, GMPR2, TGFBR1, PRKX, TRAF6, MAPK12, VPS36, HRAS, VEGFB

Column: 12935_2025_3843_MOESM1_ESM.xlsx-enrichmentMap_pathways-LIPF; 12935_2025_3843_MOESM3_ESM.xlsx-enrichmentMap_pathways-LIPF
Genes (36): PTPRM, NCK1, PRPH, RBX1, PPP2R1B, MSH2, NFATC3, NFKB1, IFNA1, PRPF8, DUSP3, TJP1, HSP90AA1, PDE6C, PIAS4, PARD6B, FGF18, TRAF6, TNFRSF14, NFATC4, SLIT1, NGF, TCF7L1, MAVS, LAMC1, CDC25C, ARAF, PEX19, EP300, LCP2, POLR2A, CALML3, RELA, PRKAB1, TGFB3, PIK3CD

Column: 12935_2025_3843_MOESM1_ESM.xlsx-enrichmentMap_pathways-Unnamed_51; 12935_2025_3843_MOESM3_ESM.xlsx-enrichmentMap_pathways-Unnamed_51
Genes (35): PRKAA2, PLCG1, MET, MAPKAPK2, APC, TGFB2, DERL1, CSNK1E, PDE6D, IFNE, IRAK4, CBLC, ECH1, AXIN2, CCL4L2, CALML5, CCND1, TGFBR2, ARAF, CRK, PIK3R5, TGFB3, GRK1, NECTIN4, DCK, RELA, TNFRSF10B, EGFR, RAB31, SLIT3, CDC25A, PPARD, PIK3CG, DDX3Y, PYCARD

Column: 12935_2025_3843_MOESM1_ESM.xlsx-enrichmentMap_pathways-Unnamed_52; 12935_2025_3843_MOESM3_ESM.xlsx-enrichmentMap_pathways-Unnamed_52
Genes (37): ALYREF, PLA2G4E, CLCF1, TGFBR1, NRG4, NFATC2, RELA, CYCS, CCL24, STAT5B, PIK3CA, PIK3R3, MET, TAB2, RAB11A, SH2B2, PRKAA1, TNFRSF10C, RALGDS, PAK5, BTRC, CXCL8, TBK1, NFKBIB, ADCY1, CDC6, PDE4D, IDH2, CSK, KRAS, AMHR2, TGFB3, POLR2D, TGFB1, PIK3R1, IFNE, NFATC3

Column: 12935_2025_3843_MOESM1_ESM.xlsx-enrichmentMap_pathways-Unnamed_53; 12935_2025_3843_MOESM3_ESM.xlsx-enrichmentMap_pathways-Unnamed_53
Genes (37): SOCS3, IFNG, PAK5, CSF2RB, HRAS, CDC20, PRKX, NFATC1, NLRC4, MAPK9, LTBP1, STING1, MAP3K14, TOMM40, SPHK2, SRC, RALB, OSMR, ACTB, POLR2C, NFKBIA, PIK3R2, DDX39B, CRKL, CCND1, PIK3CB, TRAF6, STAT5A, TGFB3, IDH1, PDE6A, PDGFC, TP53, DUSP4, RAP1A, NTN1, GSK3B

Column: 12935_2025_3843_MOESM1_ESM.xlsx-enrichmentMap_pathways-Unnamed_54; 12935_2025_3843_MOESM3_ESM.xlsx-enrichmentMap_pathways-Unnamed_54
Genes (37): PIM1, LAMA4, IL12B, PRIM1, IL20, IL1B, MSH3, HSPB1, GSK3B, IFNGR1, UCK1, PLCG1, CSF2RA, CCL16, CCND1, IL1RAP, CACNG5, TCIRG1, PTEN, DHRS4, CHP1, TJP1, PAK1, LCK, LEFTY1, BUB3, KRAS, MAPK8, TRAF3, RAPGEF3, SKP1, POLR3A, CHMP4A, TRADD, RAP1A, CWC15, BCL2L1

Column: 12935_2025_3843_MOESM1_ESM.xlsx-enrichmentMap_pathways-Unnamed_55; 12935_2025_3843_MOESM3_ESM.xlsx-enrichmentMap_pathways-Unnamed_55
Genes (34): MET, LAMA5, PLCG2, KRAS, DDX23, IL6, EGFR, FBXW11, UPB1, CCND2, TAB2, GNPAT, CDC42, VEGFA, CACNG4, YWHAZ, RALA, HSP90B1, AMH, PIK3R3, PIK3R5, CAMK4, SYK, MAPK10, PDCD6IP, TGFB2, PIK3CA, PRIM2, LRRC4C, IGSF5, PIK3CD, IL1B, TRAF2, ACSL5

Column: 12935_2025_3843_MOESM1_ESM.xlsx-enrichmentMap_pathways-Unnamed_56; 12935_2025_3843_MOESM3_ESM.xlsx-enrichmentMap_pathways-Unnamed_56
Genes (36): AK5, GSK3B, TXNRD2, PXN, LDLR, TGFBR1, IFNB1, PRPF18, PDGFA, RELA, CCND2, IL1B, SSX2IP, NF1, IRAK2, CDK4, ADIPOQ, PEX2, PIK3CG, YWHAZ, IRF7, PAK1, RASGRP1, SEMA3C, BCL2L1, RAP1B, BTK, CAMK2A, MAPK11, RBX1, TGFB1, NFKB2, PIK3CB, CCND3, NLRP3, CDKN1B

Column: 12935_2025_3843_MOESM1_ESM.xlsx-enrichmentMap_pathways-Unnamed_57; 12935_2025_3843_MOESM3_ESM.xlsx-enrichmentMap_pathways-Unnamed_57
Genes (34): PXMP2, ARHGDIA, PLA2G4E, PIK3R3, G6PC2, NLRP1, TANK, PIP5K1C, IL1R1, EGF, YWHAH, RAP1B, LAMB1, VEGFD, CSNK2B, CMPK1, GMPR, PDGFB, SRC, GNG7, PIK3R1, CX3CL1, MAP2K2, GIT1, SOS2, SMAD9, CDC5L, GNAI3, PLA2G12A, FGF22, CYCS, CDK4, IRAK1, CBLB

Column: 12935_2025_3843_MOESM1_ESM.xlsx-enrichmentMap_pathways-Unnamed_58; 12935_2025_3843_MOESM3_ESM.xlsx-enrichmentMap_pathways-Unnamed_58
Genes (35): IL23R, PIK3CD, LEFTY2, BLNK, IRAK1, IRS2, EPO, PIK3R2, CAMK2B, KRAS, SIAH1, PEX26, NLK, CCNB1, CYLD, TGFB3, NFATC2, ATP6V1D, CBLC, CXCL12, RALBP1, CDKN1A, NME5, NFKB1, SF3B5, POLR3K, PAK3, GNG5, NEDD4L, CALM3, SRC, PDGFB, MAP2K3, EGLN1, NAIP

Column: 12935_2025_3843_MOESM1_ESM.xlsx-enrichmentMap_pathways-Unnamed_59; 12935_2025_3843_MOESM3_ESM.xlsx-enrichmentMap_pathways-Unnamed_59
Genes (33): IL12A, RASGRP4, PEX3, CTNNA1, RRM2B, TCF7L1, PTPN11, XCL1, PDE7B, CBL, TBL1Y, SNRNP40, SEMA5A, ACSL1, RALGDS, BIRC2, PIK3AP1, ACAP3, CTNNB1, CAMK2D, TP53, YWHAG, FOS, YWHAH, VHL, PIK3R3, SMAD7, KRAS, TRADD, ATP6V1A, CHUK, HLA-DPA1, PDGFRA

Column: 12935_2025_3843_MOESM1_ESM.xlsx-enrichmentMap_pathways-Unnamed_60; 12935_2025_3843_MOESM3_ESM.xlsx-enrichmentMap_pathways-Unnamed_60
Genes (32): CXCL5, CHMP5, MAP3K2, RAF1, TP53, NFKBIA, ATG5, PLCG1, PEX6, PNP, PIK3CG, SHC3, PAK1, PPP3CB, PDE5A, PRPF31, YWHAE, MAPK13, HSP90AA1, CDK4, YES1, ROCK2, HLA-DPB1, WNT5B, CAMK2G, E2F3, IL9R, ARHGDIB, PIK3R3, AGRP, CXCL2, NFATC2

Column: 12935_2025_3843_MOESM1_ESM.xlsx-enrichmentMap_pathways-Unnamed_61; 12935_2025_3843_MOESM3_ESM.xlsx-enrichmentMap_pathways-Unnamed_61
Genes (33): E2F2, CXCL11, POLR1B, DCC, TP53, YWHAG, TPM3, RIGI, TGFB3, TNF, PLCG2, BCL2, PXMP4, NFATC1, MPL, PPP3CA, E2F3, FER, MAP2K1, PRKACA, SNW1, CCND1, ARAF, FGR, CDKN1B, HLA-DQA1, VEGFD, PRKAG1, POLD4, ARAP2, HSP90AB1, MAX, CCNE1

Column: 12935_2025_3843_MOESM1_ESM.xlsx-enrichmentMap_pathways-Unnamed_62; 12935_2025_3843_MOESM3_ESM.xlsx-enrichmentMap_pathways-Unnamed_62
Genes (33): GUCY1A2, SMAD6, TAB1, MYC, BAIAP2, CRK, AR, PIK3R1, DCC, MAP2K7, E2F3, HLA-DQA2, GNAQ, E2F2, GNB3, DHX15, PIK3CA, PIN1, G6PC1, HBEGF, IQSEC2, CXCL6, CARD11, LILRB3, YWHAE, CAMK2A, CDKN1A, PEX10, ORC3, BCL2L1, UPP2, DUSP10, SPRED2

Column: 12935_2025_3843_MOESM1_ESM.xlsx-enrichmentMap_pathways-Unnamed_63; 12935_2025_3843_MOESM3_ESM.xlsx-enrichmentMap_pathways-Unnamed_63
Genes (30): CTNNA3, ATP6V1E1, BIRC2, PAK2, PIK3CA, E2F2, CCR2, CREB3L3, MAP2K6, GNB2, IL6, IFNA5, PIK3CB, PIK3R2, PIK3R5, NLK, ABCD2, CTPS2, CCND3, IRS1, FHIT, WBP11, BMPR2, CDC42, EGF, FGF9, HLA-F, PRKACB, HLA-DQB1, MAVS

Column: 12935_2025_3843_MOESM1_ESM.xlsx-enrichmentMap_pathways-Unnamed_64; 12935_2025_3843_MOESM3_ESM.xlsx-enrichmentMap_pathways-Unnamed_64
Genes (29): IFNK, IFNA17, LMO7, PIK3CD, PIK3CA, CCL24, CSF1R, UNC5D, GDF6, C3, FGF8, SOS2, RHOA, HNRNPU, CAMKK1, IFNA4, PRKACG, CAMK2B, EREG, ADCY3, PTTG2, HSP90B1, MET, PIK3CB, POLR2J2, PEX7, IRAK3, ATP6V1B2, CCL25

Column: 12935_2025_3843_MOESM1_ESM.xlsx-enrichmentMap_pathways-Unnamed_65; 12935_2025_3843_MOESM3_ESM.xlsx-enrichmentMap_pathways-Unnamed_65
Genes (31): CSF3, PTPN11, SHH, CRKL, CTNNBL1, FGF7, LYN, ADCY2, CAMKK2, DHX58, PLA2G2C, IFNA2, SFN, HLA-E, FYN, SRD5A2, SRGAP2, CDK6, PIK3CD, CAMK2D, NCF1, ACSL5, BMPR1A, PRKX, CDA, PIK3CB, ARAF, IFNA21, PTPN6, PPP3CB, PRKACA

Column: 12935_2025_3843_MOESM1_ESM.xlsx-enrichmentMap_pathways-Unnamed_66; 12935_2025_3843_MOESM3_ESM.xlsx-enrichmentMap_pathways-Unnamed_66
Genes (31): CAMK2G, HNRNPK, PLCG1, PLCG2, PEX13, PDCD1, NT5M, ATP6V1B1, ACP1, PRKACB, SEMA6C, E2F1, IFNLR1, CRKL, ADCY1, RAF1, NCK2, TGFBR2, FGF6, IRS4, ARAP3, CDK6, PIK3CD, GNG4, CREB3L2, IFNA6, TLR4, TBK1, CALML3, LAMB4, BMPR1B

Column: 12935_2025_3843_MOESM1_ESM.xlsx-enrichmentMap_pathways-Unnamed_67; 12935_2025_3843_MOESM3_ESM.xlsx-enrichmentMap_pathways-Unnamed_67
Genes (31): CCDC6, PRKACA, DUT, SHC2, ASAP2, CCND1, PEX12, GNG3, PTPN1, SOCS2, BCL10, PPP3CA, TFDP1, TGFBR1, ACVRL1, STING1, PRKACG, IFNA7, TRA2A, MAPK9, SEMA6B, PIK3CD, CDC42, GAB1, TAB1, POLA1, PLD1, ACSL3, SHC1, PAK5, FGF5

Column: 12935_2025_3843_MOESM1_ESM.xlsx-enrichmentMap_pathways-Unnamed_68; 12935_2025_3843_MOESM3_ESM.xlsx-enrichmentMap_pathways-Unnamed_68
Genes (31): PARD3, SHC2, ACVR2B, ACSL4, IL4, NCOA4, RAB11B, APC, SNRNP200, EHHADH, IFNW1, ZBTB17, RIPK2, PAK3, PIK3CG, PDE3A, IFNA1, GNAI1, PTEN, ATF4, FGF3, POLR3H, MITF, ATP6V1C1, PPP3CB, PLA2G2D, MAPK11, IFNA8, MET, SRC, NFATC2

Column: 12935_2025_3843_MOESM1_ESM.xlsx-enrichmentMap_pathways-Unnamed_69; 12935_2025_3843_MOESM3_ESM.xlsx-enrichmentMap_pathways-Unnamed_69
Genes (29): TP53, HSPA1L, RAB11FIP5, TLR2, RHOA, PLCG2, FGF4, SEMA3D, PIK3CG, PRKACB, FOS, IFNA10, PIK3R3, ATP6V0C, GNG10, CDC42, CALM3, MAP2K2, ACVR2A, PEX14, CISH, PIK3R1, KRAS, UCKL1, PDE2A, HDAC1, CDK1, AZI2, TGFB3

Column: 12935_2025_3843_MOESM1_ESM.xlsx-enrichmentMap_pathways-Unnamed_70; 12935_2025_3843_MOESM3_ESM.xlsx-enrichmentMap_pathways-Unnamed_70
Genes (29): ACTN2, PTPN6, GNAI2, FGF1, PRKCQ, NFATC1, EPHB4, IFNA13, PIK3R1, PLA2G12A, CAMK2A, PPP3CA, CXCR3, NLRX1, RBSN, POLR2J3, BCR, ESPL1, PRKACG, FOS, CSF2RA, PDE1C, CDC42, AGXT, BAD, ACVR1, CHP1, HSPA1B, BCL2

Column: 12935_2025_3843_MOESM1_ESM.xlsx-enrichmentMap_pathways-Unnamed_71; 12935_2025_3843_MOESM3_ESM.xlsx-enrichmentMap_pathways-Unnamed_71
Genes (28): PRDX1, PIK3CG, HDAC2, ANAPC10, NFATC2, CALML6, WNT16, POLR1A, EPHB6, PIK3CA, TRAF6, PDGFRA, IL9, CYBA, IRF7, CSF3R, RBM22, FGF2, NECTIN2, MAPK13, IRAK4, GNG11, PIK3R2, ADSS1, IFNA14, PDGFA, BMP4, CAMK2B

Column: 12935_2025_3843_MOESM1_ESM.xlsx-enrichmentMap_pathways-Unnamed_72; 12935_2025_3843_MOESM3_ESM.xlsx-enrichmentMap_pathways-Unnamed_72
Genes (26): PRKCD, CLCF1, GNGT1, NFATC1, ADA, MAP2K1, AGAP1, TGFB2, PIK3CB, IFNA16, PTPN5, LYN, PECR, POLR3B, PDGFB, HLA-DRB1, PIK3CG, RNF125, CAMK2D, DAAM1, CDH1, RAD21, IL7R, SEMA4D, HSPA2, E2F5

Column: 12935_2025_3843_MOESM1_ESM.xlsx-enrichmentMap_pathways-Unnamed_73; 12935_2025_3843_MOESM3_ESM.xlsx-enrichmentMap_pathways-Unnamed_73
Genes (25): CHD8, TRAF5, ENTPD4, SEMA4B, TCF7L1, ACTN3, IL17B, CX3CL1, ENTPD8, MAPK3, VAV3, MAP2K7, IL12RB1, BMP2, MAPK9, FGF21, CAMK2G, HLA-DRA, HSPA1A, PIK3CG, FAS, DNM3, BUB1B, PIK3R1, ACSL1

Column: 12935_2025_3843_MOESM1_ESM.xlsx-enrichmentMap_pathways-Unnamed_74; 12935_2025_3843_MOESM3_ESM.xlsx-enrichmentMap_pathways-Unnamed_74
Genes (23): DFFA, IL1R2, FOXO1, RAC1, TRAF3, ITPA, GRAP2, NECTIN1, ANAPC11, FRAT1, ZMAT2, PEX11A, IL12B, GNGT2, MAPK10, ACVR1C, CXCL12, PIK3R1, PAK1, PAK2, POLE2, PIK3R2, AGAP2

Column: 12935_2025_3843_MOESM1_ESM.xlsx-enrichmentMap_pathways-Unnamed_75; 12935_2025_3843_MOESM3_ESM.xlsx-enrichmentMap_pathways-Unnamed_75
Genes (22): PRPF6, E2F4, GRB2, PDGFRA, CDC42, MAPK9, SEMA4F, IL13, CACYBP, PIK3R2, MAGED1, ARFGAP1, CYCS, XCL1, RB1, CBLC, PDE8A, ACOX1, CCR10, POLR1C, MAPK1, TGFB1

Column: 12935_2025_3843_MOESM1_ESM.xlsx-enrichmentMap_pathways-Unnamed_76; 12935_2025_3843_MOESM3_ESM.xlsx-enrichmentMap_pathways-Unnamed_76
Genes (22): CCND2, CDK2, CXCL5, TRAF2, POLE4, IL12RB2, PDE9A, DHX16, OSMR, RHOA, PIK3R2, ARAP1, SKP2, CRK, CACNA2D3, ECI2, MAPK3, IRF3, CHP1, DFFB, SP1, MAPK11

Column: 12935_2025_3843_MOESM1_ESM.xlsx-enrichmentMap_pathways-Unnamed_77; 12935_2025_3843_MOESM3_ESM.xlsx-enrichmentMap_pathways-Unnamed_77
Genes (21): PIK3CA, HSP90AB1, CHMP4B, CHP1, IL10, CROT, U2AF1, IKBKG, ADCY3, PIK3CD, IL11RA, MAPK10, RRM1, CUL1, XCR1, PDE1B, NFATC2, CXCR4, MAP2K2, BMP7, RBX1

Column: 12935_2025_3843_MOESM1_ESM.xlsx-enrichmentMap_pathways-Unnamed_78; 12935_2025_3843_MOESM3_ESM.xlsx-enrichmentMap_pathways-Unnamed_78
Genes (20): CBLC, NUDT9, MAPK8, RRM2, PTPRC, NFATC1, PIK3CB, CXCL11, IL12A, PRPF38A, PRKAR1A, EPHB1, MAPK13, IL20, BMP8B, TGFBR2, SMAD3, TP53, MAPK11, ACSL3

Column: 12935_2025_3843_MOESM1_ESM.xlsx-enrichmentMap_pathways-Unnamed_79; 12935_2025_3843_MOESM3_ESM.xlsx-enrichmentMap_pathways-Unnamed_79
Genes (20): IRF9, ACAP2, HNRNPC, ZFYVE9, MAP2K1, POLR3D, E2F3, INHBE, CCND3, FASLG, TRAF1, RASGRP2, CRKL, GNG2, SMAD4, EPHA8, IFNB1, SOS1, POLD1, ACSL4

Column: 12935_2025_3843_MOESM1_ESM.xlsx-enrichmentMap_pathways-Unnamed_80; 12935_2025_3843_MOESM3_ESM.xlsx-enrichmentMap_pathways-Unnamed_80
Genes (19): VPS25, E2F2, PLA2G2A, IFNAR1, DDX5, GDA, PRKAR2A, IFNA17, BAX, MAPK1, BMP5, ADCY2, ANAPC2, PLCB2, PIK3CD, PLEKHO2, NT5C3A, TGFBR1, EPHB3

Column: 12935_2025_3843_MOESM1_ESM.xlsx-enrichmentMap_pathways-Unnamed_81; 12935_2025_3843_MOESM3_ESM.xlsx-enrichmentMap_pathways-Unnamed_81
Genes (19): EPHB2, RAB22A, CXCL10, DPYS, BMP6, GAB1, PIAS2, HRAS, DHX8, TFDP2, CXCL6, PIK3CA, IFNAR2, HSP90B1, PLCB1, PRKAR1B, MAP2K7, POLD2, MAP2K2

Column: 12935_2025_3843_MOESM1_ESM.xlsx-enrichmentMap_pathways-Unnamed_82; 12935_2025_3843_MOESM3_ESM.xlsx-enrichmentMap_pathways-Unnamed_82
Genes (19): EXOG, POLE, ZFYVE16, PRKDC, PLA2G4A, IKBKG, EHD1, MPL, HSPA6, ADCY1, IFNA21, PIK3CB, MET, MAP2K5, CSNK1A1L, DPYD, PLCG1, EFNA4, TICAM2

Column: 12935_2025_3843_MOESM1_ESM.xlsx-enrichmentMap_pathways-Unnamed_83; 12935_2025_3843_MOESM3_ESM.xlsx-enrichmentMap_pathways-Unnamed_83
Genes (19): PIK3CG, PLCG2, CCL27, IL1B, CCNE2, EFNA3, PLD1, MAP2K3, DHX38, MAD2L1, TGFB3, CCR9, PRKCB, PDE6B, TYMP, TEC, IFNA6, THBS3, RPS6KA2

Column: 12935_2025_3843_MOESM1_ESM.xlsx-enrichmentMap_pathways-Unnamed_84; 12935_2025_3843_MOESM3_ESM.xlsx-enrichmentMap_pathways-Unnamed_84
Genes (19): RAPGEF1, PLCB3, IRAK1, UMPS, INHBE, MECOM, SHC2, PIK3CD, ISY1, GSK3B, RALB, AIFM1, ANAPC4, RAC2, INHBB, PDE7A, CCR2, LEPR, PLD2

Column: 12935_2025_3843_MOESM1_ESM.xlsx-enrichmentMap_pathways-Unnamed_85; 12935_2025_3843_MOESM3_ESM.xlsx-enrichmentMap_pathways-Unnamed_85
Genes (19): CBLB, RPS6KA3, ITCH, RALA, PRKCA, XAB2, CCL25, CD40, NTRK1, HBEGF, EFNB1, KLK3, IFNA7, PLA2G5, SMAD2, UCK2, THBS2, PRPS1, INHBC

Column: 12935_2025_3843_MOESM1_ESM.xlsx-enrichmentMap_pathways-Unnamed_86; 12935_2025_3843_MOESM3_ESM.xlsx-enrichmentMap_pathways-Unnamed_86
Genes (19): YWHAQ, POLR1E, PIK3R3, DCN, ATF4, GRB2, PXN, PIK3R1, PIK3CG, POLR3GL, SNRPG, IFNLR1, EFNA5, CDC42, FOXO1, IFNA8, MAPK13, PLCB4, CBL

Column: 12935_2025_3843_MOESM1_ESM.xlsx-enrichmentMap_pathways-Unnamed_87; 12935_2025_3843_MOESM3_ESM.xlsx-enrichmentMap_pathways-Unnamed_87
Genes (19): CHEK2, WIF1, CSF3R, PIK3R2, MAPK3, ITK, PAICS, INHBA, IFNA10, CXCR3, THBS1, TBK1, EFNB3, SNRPE, PIK3CG, TK1, SH3GLB2, MAP2K1, PIK3R1

Column: 12935_2025_3843_MOESM1_ESM.xlsx-enrichmentMap_pathways-Unnamed_88; 12935_2025_3843_MOESM3_ESM.xlsx-enrichmentMap_pathways-Unnamed_88
Genes (18): PARD6A, PRICKLE2, SNRPF, NT5C1A, FGFR2, KITLG, RPS6KA4, CCNE1, CDC23, CHP1, PIK3CA, LAT, IFNA13, CSK, NT5E, BIRC2, RAC3, PIK3R2

Column: 12935_2025_3843_MOESM1_ESM.xlsx-enrichmentMap_pathways-Unnamed_89; 12935_2025_3843_MOESM3_ESM.xlsx-enrichmentMap_pathways-Unnamed_89
Genes (16): PIK3R1, IFNG, PORCN, MAP2K7, GRB2, TK2, CHMP6, POLR2B, EFNB2, APC, TNFRSF19, CXCL9, SNRPD2, CCL4L2, MAPK7, EP300
